Paper: PMC11437074
Source: Rummagene, which extracts columns of genes from supplementary tables. Genes are given as human symbols even where the study used another organism, and not in the table's order.

Column: 41467_2024_52718_MOESM10_ESM.xlsx-Figure_4-Figure_4d
Genes (12): CCND1 COTL1 FOXM1 MYD88 OXCT1 PAG1 PAQR8 PMEPA1 PMP22 PPP1R18 STX11 TAGLN
